Paper: PMC11067886
Gene lists read by software from the paper's tables and supplementary files (Rummagene). Names were converted to human gene symbols, whatever the organism studied; row order is not kept.

Column: 341.nxml-Table_3-Subunit
Genes (5): MT-ND1, MT-ND3, MT-ND4, MT-ND5, MT-ND6
